Paper: PMC8121891
Source: Rummagene, which extracts columns of genes from supplementary tables. Genes are given as human symbols even where the study used another organism, and not in the table's order.

Column: 41598_2021_Article_89745.nxml--Gene_symbol
Caption: comparison to their wild type littermates, both mutant mice are glucose intolerant on day **1**  Gene expression levels in islets from day 15 pregnant Prlr+/− mice relative to βPrlR+/− miceESR1Rnu3b4AREGBEND5EDA2RBCANNRG3PHLDA3FAM212BP2RX2RSPO2TUBNWD2HSPB7NOS1HTR3AKCNC4PHOX2BKCNQ5STUMADCY2STX1BOR51E2RBFOX1CHL1FXYD7DKK3SLC18A3SLC5A7FAM110DTMC3ATP2B3LSAMPSLC10A4FAIM2CHRNA3DPYSL3PHOX2ACEND1HPCAL4PIRTGFRA2STMN2PRPHSULF2C14orf159THY1CPLX1ASTN1ACOT7NEFLNECAB1CADM3SNCGSV2CHAND2FBLN5ELAVL2SGIP1DLG2KCNQ2AVILTUBB2BADCYAP1R1CCNG1ASS1LARGE1DNM1SPOCK3SYT1REEP1KLF2DCLK1TGM2NRSN1ACHECADM1NSG1EEF1A2PRSS23NCS1KIF5AHK1SLC19A2TUBB3JAM2UCHL1ACE2SLC14A2MCOLN3DIO1LRP8SYCE1Fcna
Genes (92): PRSS23, HTR3A, JAM2, TMC3, DNM1, DPYSL3, NECAB1, SULF2, CCNG1, CHL1, ESR1, NCS1, ASTN1, LSAMP, TUBB2B, ADCY2, CPLX1, SLC18A3, STX1B, PHLDA3, SLC14A2, REEP1, RSPO2, KCNQ5, SLC5A7, RBFOX1, TUB, KLF2, CADM3, HSPB7, THY1, UCHL1, DIO1, FXYD7, CEND1, SLC10A4, INKA2, PRPH, NWD2, NRSN1, PHOX2B, NRG3, GFRA2, DCLK1, ACOT7, ADCYAP1R1, OR51E2, ACE2, BCAN, DKK3, NEFL, ASS1, LARGE1, ATP2B3, KIF5A, LRP8, AREG, KCNC4, HPCAL4, STMN2, ELAVL2, AVIL, NOS1, STUM, CADM1, DLG2, BEND5, HAND2, FAM110D, PIRT, SV2C, EEF1A2, SGIP1, FBLN5, DGLUCY, PHOX2A, SLC19A2, P2RX2, FAIM2, SPOCK3, SYCE1, ACHE, SYT1, NSG1, SNCG, KCNQ2, CHRNA3, TUBB3, TGM2, EDA2R, HK1, MCOLN3
